Paper: PMC11544298
Gene lists read by software from the paper's tables and supplementary files (Rummagene). Names were converted to human gene symbols, whatever the organism studied; row order is not kept.

Column: 41467_2024_53966_MOESM6_ESM.xlsx-Plasma_alone-Gene_names
Genes (250): C4A, PPBP, ITIH3, APOA2, C3, MASP2, ATRN, SAA1, PRDX2, TFRC, SERPINF2, SERPING1, C5, KRT10, CD44, APMAP, KRT1, FGB, F2, ACTA1, SPARC, PI16, COLEC11, KLKB1, PLTP, HPX, F5, DCD, SERPINA1, LYZ, THBS4, SERPINA3, ALDOB, CDH13, SAA2, C1S, SERPINA10, IGF2, COMP, CFB, OAF, A1BG, HBD, LRG1, APOL1, F9, PON1, MCAM, UGT8, FCGBP, PF4, ECM1, CPB2, ENPP2, ITGA2B, HSPA5, PROC, F10, COL18A1, FGA, CFHR2, IGFBP3, PEPD, IQCF3, CKM, SELL, FLNA, LCAT, APOM, SHBG, B2M, SPP2, C6, CFHR1, PKM, VASN, TNNC2, JCHAIN, MYL11, F13A1, CD14, F11, IGFBP4, IGFALS, SERPINC1, NCAM1, AGT, CPN2, MBL2, ACTN1, LCP1, AZGP1, RBP4, CFD, MYH4, NIN, C1QA, KNG1, APOC4, C2, HSPG2, PDGFRB, HSP90B1, LUM, SAA4, HABP2, MYH7, NPM1, ITIH4, DBH, F12, C1QC, FERMT3, LYVE1, HSPA8, QSOX1, PRG4, APOH, BCHE, CFHR3, RARRES2, C7, KRT9, ADH4, CFP, CPN1, MYH8, TNXB, SERPIND1, FN1, HGFAC, MASP1, HBB, FAH, CST3, APOD, SELENOP, ACTN3, C8B, C1RL, GSN, APOF, CFH, PROZ, APOB, FGG, MYL1, TBXAS1, HBA1, ADIPOQ, PTGDS, C4B, INHBC, PCYOX1, APOC1, THBS1, TF, LPA, FCGR3A, CP, PGBD2, AHSG, GC, CD5L, CFHR4, TGFBI, APOA4, HPR, FCN2, FCN3, CLEC3B, ITIH2, ANPEP, ANG, ATP2A1, FETUB, C8A, CNDP1, PPIA, APCS, ORM1, CFHR5, MST1, APOC3, LBP, CRP, PZP, CDH18, SERPINF1, CETP, CLU, HP, MAN1A1, CFI, IGF1, EFEMP1, ZSWIM9, PCOLCE, F7, LGALS3BP, MYH2, ALDOA, APOE, SLC4A1, CDH5, C4BPB, RUNDC3A, VCAM1, A2M, FBLN1, VWF, TTR, SERPINA6, PFN1, BTD, HRG, GPLD1, C8G, F13B, APOC2, SERPINA7, AFM, SERPINA4, VTN, C1QB, C4BPA, CRTAC1, GP1BA, PIGR, PGLYRP2, ORM2, PLXDC2, GPX3, PLG, ALB, CCDC13, H4C1, ABCE1, C1R, PROS1, C9, AMBP, IGLL1, ITIH1, GGH, HSPD1, APOA1, IL1RAP, IGLL5, CCT6A

Column: 41467_2024_53966_MOESM6_ESM.xlsx-NP-Unnamed_2
Genes (908): GAPDH, BASP1, APOA5, SLC25A6, SPTB, MYO10, RHOA, MLEC, CCT4, MDH1, RPS10, MFSD2B, AZGP1, FCN2, APOL1, ECM1, STRAP, CFL1, IVD, LUM, VASN, HSPE1, TMSB4X, RAC1, PCBP2, ACTR3, CES3, RAP1A, RAC2, MAPRE2, CCT2, PLA2G7, PON1, TFRC, PTPRJ, NIPAL4, DIAPH1, LAMTOR1, ALDOB, CNST, PSMA5, B2M, LASP1, PLTP, APOC2, PSMD12, ITGA2B, CD6, EPS15L1, RHOG, TPM4, ACTA1, CRP, PTGS1, TMED10, TUFM, CSK, HRG, COX5B, DNAJB9, PSTPIP2, ACSL4, MTPN, S100A9, COPA, PGK1, CD5, PGAM1, MGAT1, FLNB, ATP5ME, UNC13D, EIF3B, CAPZA2, SNAP29, YWHAG, DNAJA2, HPSE, HYOU1, F9, CD82, NHERF1, BCAP31, CYBRD1, SLMAP, RAP2B, MYH8, AP2M1, GOT2, YWHAB, VIM, MS4A1, PTPRA, RBP4, ACTR1A, ADH1A, SPPL2C, SYTL4, ROCK2, CCT3, APOL3, MASP1, LCAT, KLKB1, IDH1, CD34, WASF2, TPM1, FGA, MPIG6B, MYL9, APOC4, GP1BB, LDHB, STX4, MGAT3, CAPN1, RAB5C, EMCN, GRB2, CPS1, FLOT1, DTHD1, VASP, C9, C1QA, AK3, CD84, NUCLEOLIN, F12, C5, C1S, COL6A1, RPN2, AGXT, SH3BGRL3, IQGAP1, MASP2, DMTN, PTPRCAP, PGD, DNAJB11, CD4, CD247, WDR44, SLC4A1, SHBG, MYCT1, F11R, FGFBP2, PF4, SERPINA3, VTN, ALDOC, CLU, STIM1, GP1BA, ESYT1, ADD2, PSMA6, ACADVL, CCT5, CPN1, C8B, RAB8A, GNAQ, GNB2, EZR, RAB1B, JCHAIN, AHSG, CDC37, NLRP13, ABHD16A, PTPN6, ACTN3, HSP90AA1, PDIA3, TSG101, ST3GAL6, COL6A3, RAB7A, TGFB1I1, RALBP1, STAT3, FERMT3, SEPTIN6, TRB, ENO1, ARHGDIA, FBLN1, C8A, PARK7, ARPC1B, C6, MYH2, DLST, HADHB, ANXA1, PGRMC2, BIN2, ZYX, SLC9A9, TMOD1, EEF1G, DNAJB6, RAB5A, ICAM2, CD44, GFUS, LGALS3BP, ITIH3, SPTBN1, PPM1A, CYB5R3, DSTN, APOC1, RALB, PIP4K2A, CORO1A, KPNB1, BNC2, DBN1, MT-CO2, PRKCB, RPL9, MYL6, EIF5A, FCGR3A, GPLD1, LCK, ALDH16A1, VDAC3, RAB33B, ASL, TLN1, GNA13, PRKAR1A, NAP1L1, SERPINA4, PON3, SERPINA6, UBE2L3, GGA2, RAB44, HADHA, PSMA4, GSN, CDS2, CD99, VCL, ANXA7, BCAP29, CD226, ARHGDIB, GNAI3, KIF5B, RTN3, CAPZA1, MMP2, HBD, TMEM63A, UGGT1, FCGR2A, ATP5PB, CNDP1, HFE, YWHAE, AQP1, CHCHD3, MBL2, PZP, SEPTIN5, C1QB, HSD17B12, CAMP, GC, MST1, CALD1, RP2, VDAC2, SDHB, COLEC11, PSMB8, COX4I1, IDH2, PCOLCE, FGG, TAP1, FABP5, ATP5PO, SAA2, GOLM1, PDLIM1, PSMB10, DOK3, PSMA1, HLA-A, HGFAC, KRT5, KRT4, GDI2, FYN, SERPINB6, STX11, GPX1, EEF1A1, PODXL, ALDH9A1, C1R, CD14, GRHPR, STX7, COMP, HPR, DOCK10, IGLL5, USP5, HRNR, PROS1, PKM, PRDX6, GPD2, PIGR, C4B, CA1, CD3G, SERPINF2, NDUFS1, APOH, THBS4, DMBT1, ATP2A3, PFN1, ATL3, ROCK1, VDAC1, AGT, CFB, CTSG, PRKCSH, GSPT1, PGLYRP2, ACADM, ATP2A2, SERPINA7, MYH9, NID1, ARHGAP45, RAB2A, MYO18A, CD48, SEPTIN2, ANXA5, YWHAQ, GMFG, FABP4, HLA-DRA, NARS1, TAPBP, CLIC4, SFXN1, F10, KIF2A, CES1, MDH2, IL16, PCCB, SPCS2, PRDX1, ARPC5, CHMP6, CAPZB, ACAA2, BCAM, ARL8B, ARHGEF1, LBP, MYH1, PHB1, TCP1, MMRN1, WARS1, UQCRC1, GNAZ, DHRS7, SPP2, CA2, HBB, H2AX, SSR4, FBP1, YWHAH, SPTA1, GANAB, GTPBP2, DCXR, PFKP, PGM1, NDUFB11, CMIP, RPN1, UGP2, AK2, F8, SACM1L, F5, TUBA4A, PSMB5, F2, TSPAN9, ADAMTSL4, GSTK1, FCER1G, HNRNPK, MAGT1, APOC3, ACTN4, MFGE8, CAP1, EPB42, LAMP1, PTBP1, FHL1, UQCRH, KRTDAP, CANX, MYH14, COLEC10, TOR4A, CISD2, PPM1F, HSPA8, CAPNS1, PPIF, VNN2, DECR1, C7, TBXAS1, DPYSL2, RIPOR2, HABP2, ARPC3, G6PD, PRG4, AMBP, COMT, GNG2, PDE5A, PSMB1, ALB, BSG, PDIA4, OIT3, P4HB, ENO2, ATP5PD, ITIH1, CORO1C, HSP90AB1, DCD, TMOD3, TUBB, HNRNPH1, PLCG2, UBASH3B, KRT10, APOD, CYFIP1, CMTM5, ARPC4, TUBB1, CYB5B, SMIM1, CLDN5, CASS4, SLC14A1, RAB10, EEF1B2, LDHA, PDCD10, ERMAP, AHNAK, MINDY1, RPIA, PLEK, SIT1, APOF, ANO6, IGFALS, IQGAP2, CPT1A, SERPINC1, FAM162A, WDR1, FLII, CLINT1, COXFA4, CD36, AIFM1, VWF, TUBA8, SAA4, TUBB4B, UBA1, PPIB, PPBP, YES1, MARCKS, RNH1, LMAN2, MPP1, MYL1, APOB, LTN1, ATP5PF, ATP2A1, PDCD6IP, GYPC, SLC2A1, HSPA5, CD58, ACTBL2, F13A1, TUBA1B, ATP5F1A, CYCS, TKFC, CS, KIF20B, PSMA3, SUSD1, LRG1, CNN2, TTR, ALDH1A1, C4A, ACLY, CD5L, RGS19, TST, GPSM3, KRT1, ADH1B, PPP2R1A, APCS, SPARC, CA4, C2, TF, CKM, CAVIN2, INF2, LYZ, ATP8A1, PA2G4, SOD2, PROC, EFNA3, SEPTIN7, ITGAL, ADH4, CFI, CLEC3B, DMKN, GNB1, APOA4, HP, COPB1, A1BG, RAB6B, ATP6V1B2, TSKU, PGRMC1, CALR, ETFA, OXCT1, RAB35, FN1, TSPAN14, ILK, THBS1, LRBA, ABCB6, TSN, DCTN1, PCK2, C1orf56, PRDX3, MYLK, CSRP1, FLNA, SRC, CFHR3, CAT, PRDX2, PHB2, HPX, HLA-C, JAM3, MAPK1, HK1, RDX, HSD17B10, CD47, KRAS, GNG10, HLA-B, BAX, LCP1, NHERF2, HLA-E, PDIA6, C4BPB, PLEC, GSR, VPS13A, KNG1, UNC45A, GP6, RSU1, SKAP2, VAPA, EEF2, VIPAS39, RRAS, TNNC2, CLIC1, SLC25A3, TMX1, ALOX12, CP, DNAJA1, S100A4, C1QBP, SLC2A3, ORM2, ANGPTL3, PLEKHO2, RAN, HSD17B4, HSPA9, APOE, EHD3, YWHAZ, A2M, RASAL3, H4C1, F2RL3, TGOLN2, CD53, PSMB9, PPA2, CD2, CORO1B, C4BPA, ANGPTL6, LYN, SERPIND1, TAF1A, VAMP8, SRGN, CDC42, RALA, SNAP23, ACO2, BPIFB1, NNT, XPO1, ACTR2, MCU, HSPB1, GPX3, CRTAC1, ITGB1, EPS15, ITIH4, HTRA1, GNAS, ACO1, SLC3A2, RPS7, SERPINA1, ARF6, RUNDC3A, EMD, TRAP1, STXBP3, ENDOD1, RHAG, ATP6V0D1, LTBP1, RDH11, ETFB, PAICS, DBNL, GNG12, FYB1, TPM3, VCP, TXN, ITGA6, LPA, C3orf85, PSMA7, ACAP1, ARL6IP5, KRT2, PCSK9, ADD1, SCAMP2, LMAN1, RAB27B, GLUD1, PYGL, RAB5B, CDC50A, RASA3, ADD3, C1QC, PCBP1, GNAI2, CD3E, TGFB1, RASGRP2, SAR1A, ATP5F1D, ME2, SELENOP, ASPN, SEC22B, ABRACL, CYBB, ENO3, ITGB2, MYH4, STK10, CDH5, ADAM10, ITIH2, CD81, TMT1A, EHD1, CPNE3, FETUB, HADH, CFHR1, COX7C, COX7A2, CLTC, ATP5F1B, TMED9, IMMT, TAGLN2, COTL1, C1RL, CFH, ERP44, INHBE, STK26, GNG5, SAA1, SERPINA10, ECE1, MYO1G, DOK2, CCT8, ANK1, SPN, CKB, HSP90B1, MIF, NCKAP1, TNXB, GSTP1, PPIA, MGP, RAB14, C8G, CD9, IGLL1, PRDX5, APOM, ADCY6, STOM, EHD4, REEP5, VSIR, CASP3, CNDP2, PECAM1, ITGAM, CRKL, C3, COX6C, LGALS1, AFM, ABI1, ITGA2, ATP1A1, APEH, ATP2B4, SEPTIN11, DLD, NAPA, LRRC59, SVIP, MYH7, BTK, S100A8, CTTN, TPI1, LSP1, FHOD1, CPN2, ACTN1, ATP1B3, RPL14, FLOT2, ERAP1, MAOB, DDOST, TNN, PLP2, PCCA, ACY1, INHBC, ACAT1, APOA1, HBA1, ITGA5, CFHR5, CD55, SERPINB1, PPP1CA, SELP, PPP1R18, TYMP, ITGB3, ARRB1, CNP, SLC25A11, ICAM3, SERPINF1, CRIP2, FN3K, CD151, SERPINA5, LAP3, PLG, STT3A, TREML1, UQCRC2, GLIPR2, SDHA, APOA2, RAB32, ANXA2, CCT6A, PTPRC, RAB1A, ADH1C, DAAM1, CLTA, LIMS1, SQOR, FASN, FGB, SLC25A5, RPL7, ALDOA, FCGR3B, GSTO1, SERPING1, PSMA2, MSN, CD59, CCT7, GP9, EMILIN1, CETP, ATP5F1C, PAG1, CPB2, PRKACB, ECH1, KRT9, LETM1, NPM1, PARVB, STXBP2, SUMF2, APMAP, KALRN, RTN4, ORM1, DNM1L, FCN3, TMEM109, TTN, ANXA6, GSK3B, ARPC2, STT3B, CLEC1B, TKT, HSPD1, EPB41

Column: 41467_2024_53966_MOESM6_ESM.xlsx-PtdChos-Gene_names
Genes (1326): NUCLEOLIN, GC, NEXN, CD47, GAPDH, ICAM1, CTSW, F8, SYMPK, MYL1, ITGAM, RAP1A, CCT2, RAB44, F12, LTB4R, ABHD16A, ACTN3, HFE, FCN2, DBN1, CPT1A, PDK1, KIAA0513, TMT1A, PRKCQ, CAP1, PCSK9, PGRMC2, DOCK8, SRGN, PCCB, REEP5, KRT10, F13A1, DLAT, CD36, ITGB2, C8G, PRKAR2A, RAB5C, PRPSAP2, GNAS, ADH1B, EFNB1, CPS1, CLTA, LPA, PODXL, CSRP1, PDCD10, STAT5B, EIF3I, GPD2, RPN2, PRG4, LAP3, WARS1, COX7C, PSME1, GYPA, C9, PRDX1, APOA2, PSMD11, ATP5PB, TWF2, PTPRA, AHNAK, ARHGAP6, DAD1, LAMTOR3, TUBB4B, HSPE1, CMPK1, FN3K, SUCLA2, SH3GLB2, SKP1, DNAJA2, ATP5MF, DPM3, HSPA5, DNAJA1, BTK, CPN2, ITIH2, LETM1, CANX, PRKAR1A, MDH2, COPS4, NCKAP1, HABP2, GPX3, PSMD14, SAE1, CA2, MYADM, CAND1, ATP13A1, ABI1, ARHGDIA, DLST, TJP2, DOCK11, MFSD2B, VTN, SERPING1, GDI2, ANTXR1, SCAMP2, PLEK, COX6A1, FASN, CLTB, HBB, H4C1, HSPA8, ATP6V1B2, CNST, ITGAL, TUBA4A, DNM2, CD2AP, TAF1A, PTPN6, ADH1C, ATP2C1, TM9SF3, M6PR, HSDL1, SAA1, CDS2, PLP2, ARAP1, GP5, SEPTIN5, RAN, MYO1C, WDR44, SSR4, ATP6AP2, GUCY1A1, CIB1, NLRX1, CISD2, DNPEP, OGN, TBXAS1, PDCD6, S100A8, ABCC4, ACTN2, GSR, SNAP29, PARK7, GOT2, RSU1, LSP1, APOD, SUCLG2, ARF6, CYFIP1, RPL7, AP2B1, EPB41, WASF2, PRDX3, SH3BGRL3, TUBA1A, HSD17B12, ANGPTL8, CALR, TOLLIP, CYRIB, PCLO, QSOX1, NDUFS1, FBP1, CAMK1, ROCK1, ELOVL7, CYB5R3, CDC50A, BNC2, ADCY6, COXFA4, PIP4K2A, DCXR, PFKP, KRT6B, PLTP, F11R, VWF, CAVIN2, TNIK, TAPBP, MGST2, P4HB, GPLD1, CD3E, CD48, BLVRA, PPIA, FETUB, TMX1, VAPB, COX6C, DHRS7, HTATIP2, COX5A, RTN3, ANPEP, EHD1, SUMF2, PDLIM5, CRIP1, ROCK2, ERAP1, PLA2G2A, MAOB, EZR, PSMB8, LRRC25, LCAT, SPN, STK24, PSMC6, APOH, LRRC59, HECTD3, VPS25, PSMA7, SSB, GNG7, RPLP1, SLC25A3, COPS3, VAMP8, DOK3, GRB2, PCBP1, GLUD1, SERPINB9, STX7, AFG3L2, NDUFA13, YWHAG, PRKAG1, YWHAQ, EHD3, ACADM, MTCH2, GSN, CLIC4, NHERF1, INHBE, HLA-B, STAT1, TNXB, MSN, CORO1B, RAB13, RGS19, TTR, CNN2, STK26, KLKB1, SERBP1, CFH, PPBP, ARRB1, HSP90AB1, MPIG6B, PTTG1IP, NDUFB11, ATP5F1C, SERPINA3, GNAI1, PSTPIP2, APOA4, CFHR5, GCLM, LYN, CD59, A2M, RTN2, ABCB6, EEF2, ESAM, C1RL, NAPA, ARHGAP45, ASL, TMOD1, FERMT3, GANAB, PRKCA, PLCG2, ETFA, KRT1, ACADVL, ESYT1, C8A, RBP4, RAB1A, CDC37, NEK9, LASP1, THBS1, RASAL3, C4BPB, LIMS1, VIM, HDHD3, TAGLN2, FLG2, DSP, KRT14, NLRP13, VAMP7, TTN, APMAP, SCCPDH, GP6, SLC3A2, TMX3, MTPN, RAC1, TPT1, SPTLC1, XRCC5, MYH4, CMTM6, APOE, PSMA5, ACOX1, GUCY1B1, CTSG, SNRPD3, NDRG1, FCGR3A, PIWIL3, LBP, ACY1, CHCHD3, SERPINA7, ALDH1A1, PSMA6, PPP1CB, PPP1CC, RRAS, F10, TXN, FHOD1, KRT4, PLXNB2, AP1B1, RALA, CD53, TGFB1I1, ITGA4, SELP, PPA2, MINDY1, COPB2, FAH, RPIA, BCAM, EMD, TGFBI, DYNC1H1, LY6G6F, PGAM5, CAMP, HLA-E, ITGAV, ATP5F1D, CD151, ACAA2, RAB10, KIF5B, RAB8A, GSTK1, PTPRCAP, ERBIN, HSD3B1, AQP1, SELENOP, RAB35, KPNB1, HLA-DRA, GPAT3, VPS26B, MGP, IDH2, SND1, SLC25A5, LRRC47, NDUFA7, HSP90AA1, PPM1F, ANGPTL6, SEPTIN2, SERPINA4, RASGRP2, APOA5, ARPC3, MAPRE2, NRAS, TUBB1, MYH1, TKFC, ZC3HAV1, RPS2, DCTN3, CYB5R1, SLC16A7, RAB6A, CEP250, GSPT1, SSR3, GLS, KEL, TUBB, B2M, HP, GPI, GPX4, ALB, MAN1A1, ATP5PO, TALDO1, ICAM3, KIF20B, PSMA4, TUBA4B, AK1, CLU, ACAT1, CDH5, ANO6, EEF1B2, RAB15, PHB2, BCAP29, CPB2, LRRFIP1, FCN3, TPI1, CKB, RPN1, APOM, DLD, CD81, SLC29A1, EMC1, ANXA2, DERL1, DENND3, LEP, SEPTIN7, SIT1, UNC45A, YWHAE, GSTP1, CRTAC1, COX4I1, ATP5ME, G6PD, RHOF, APEH, SLC43A3, F9, SERPINA10, DNAJB11, ANXA7, ARHGDIB, SAA4, UGT8, CMIP, SPTAN1, KRT2, ACTBL2, VASP, ARF5, PRKCSH, CD34, BRK1, ENO1, MARCKSL1, JAK3, KRT5, MYCT1, RHAG, SERPINB1, FBLN1, PGK1, HINT2, ABRACL, MGLL, HPRT1, NME1, LUM, FABP4, FYB1, MYH8, ESYT2, CCT4, PFDN2, TMSB4X, CORO1C, CFL1, GPX1, CYBRD1, GLIPR2, MAVS, DMBT1, SLC2A3, DDOST, HMGB1, MYH9, GP1BA, CAPNS1, EIF5A, GNG12, PSMB3, HSPA9, SH3GL1, ALDOA, CERS2, PRDX5, HLA-C, PLA2G7, PTGES3, CLINT1, TSPAN14, GYPC, TESC, VSIR, HSPD1, CD44, STUM, AARS1, ST13, VPS13C, MAPK1, ECH1, ACTN4, NDUFA9, MYLK, C1QBP, PGM1, SOD2, COMP, PTBP1, ATP2A2, ITPR2, PSMD2, DMKN, SEC11A, BPIFB1, C1QB, PLEKHO2, PROS1, SLC4A1, PKM, PSME2, TGOLN2, TMEM41B, CRP, ILK, ADAM10, GTPBP2, RUFY1, PRUNE1, PDCD6IP, HPCAL1, IDH1, ATP1B3, RAB27B, VIPAS39, UNC13D, FYN, PFN1, HTRA1, H2AX, RAB11FIP3, PSMD8, EEF1G, TPM3, CYB5B, UQCRC2, EIF4A1, PRKACB, BASP1, ACTN1, GLRX3, RPL17, CSK, SYNE1, SAMM50, STIM1, NCKIPSD, RPLP2, KRT16, RENBP, STOML2, ADD2, IGLL5, TNPO1, MASP1, SERPINF2, RHOG, ACADS, ADD3, SERPINF1, ITGA2B, C5AR1, YWHAZ, LGALS1, SUSD1, KRT9, SRC, ALAD, TSG101, SQOR, NOD2, VNN2, ALDOB, RUVBL1, IQGAP2, COLEC10, C6, SVIP, ADH5, PIK3R1, TNN, SLC7A14, CETP, STXBP2, CCDC110, ITGA5, SDHA, SLC14A1, SFXN1, SNAP23, DDT, ABCC1, CPN1, RNH1, TMOD3, TAC3, RIPOR2, FGB, EMILIN1, ARF4, CD6, GNA15, RAB32, AMPD2, ARPC1B, CFB, SHMT2, C3, HLA-A, OGDH, PLEC, APOC3, FARP1, HBA1, AGT, XPO1, SERPINC1, ANTXR2, RAP1GDS1, ERMAP, RAC2, AKR7A2, ALDOC, PPIF, STIP1, MARCKS, ATAD3A, NPEPPS, MYH14, VDAC3, SYTL4, HAS1, TF, MCU, CFI, ATP5F1A, LTBP1, ERP29, MFF, TPM1, TMED10, RER1, BET1, PGD, SDCBP, GNA13, APOL3, COL6A1, ACTA1, ATP8A1, PSMB10, PSMC2, FN1, PSMD12, LAMP1, ACAA1, PDLIM1, CD84, MS4A1, AP2M1, ITGA2, GP9, ADH1A, DPYSL2, IPO5, TST, FAM162A, CBR4, VDAC1, CALD1, PLXDC2, SLC35A4, LMAN2, SERPINA1, C1S, RABGAP1, MUC17, NPM1, C7, SRPRB, ATP2A1, HYOU1, PRKAA1, COX7A2, GNAI3, CYBB, CLTC, VPS35, PGRMC1, CNDP1, RAB11B, AHSG, C1QC, HNRNPH1, C3orf85, ATP6V1G1, IMMT, CKAP5, HBD, RUNDC3A, GNAQ, RALGAPB, RGS18, SKAP2, AGXT, CASS4, SERPINA6, SPARC, HPX, KRT6A, SEC22B, TKT, COL6A3, MYO18A, PDHB, UQCRB, CD40, COPB1, LRG1, RALBP1, APOC4, PTPRJ, TLN1, FLOT2, APOF, IL16, PRDX2, ALDH16A1, ERP44, PSMA2, SLC25A11, RHCE, PSMA3, CD82, SFXN3, TREML1, ACLY, PRAF2, ATP5PF, PA2G4, AIFM1, TAOK1, PTGS1, SLC16A3, DNM1L, ACTR3, EEF1D, HADHA, CCT8, KNG1, DIAPH1, SPCS3, EHD4, ASPN, PCCA, ETFB, ACTR1A, STXBP5, GNB2, NT5E, EMCN, ESD, MT-CO2, SLC25A6, CA1, OXCT1, RUVBL2, HNRNPA1, LAMTOR1, LRRC57, ATL1, PSMA1, HRG, CCT5, SCAMP3, F5, PIGR, GNG5, FLOT1, NDUFA10, TRPC6, ATL3, SAA2, USP5, FCGR2A, FAM167A, TSKU, ATP6V0A1, CORO1A, SIRT7, SLC30A1, UQCRC1, CLEC1B, PTPRC, GNG2, MLEC, TMED4, CYFIP2, INPP5B, SEPTIN6, CD99, DBNL, ENO3, MTHFD1, PF4, WBP2, PDIA3, HNRNPA2B1, ETHE1, BLVRB, TNNI2, ITGB1, MYO1G, PRPF6, VAT1, DCD, RALB, PARP14, A1BG, TNNC2, RTN4, SULT1A1, RDH11, ADD1, CRIP2, CAPZA1, HPSE, APOC1, DSTN, UBASH3B, YWHAB, ASAP2, TARBP2, TAP1, RAB5A, PON3, BIN2, STX4, PECAM1, SLMAP, CSTB, CAD, C8B, SPTB, ABCE1, GOLM1, PPM1A, PFDN6, PPP2R1A, GCLC, RAB37, SPP2, LRPPRC, NME2, MGAT1, APCS, DEF6, FGG, SERPIND1, UBA1, TMED2, SPTA1, PRDX6, CFP, HRAS, CTTN, SSBP1, PYGL, PSMC3, CLIC1, CD9, GNAZ, LRBA, RHOC, TMED7, NHLRC2, NIBAN1, PARVB, FGA, CCT7, SNED1, FLII, ENDOD1, HSD17B10, SUCLG1, ARHGAP18, FHL1, DYNC1LI1, DMTN, MYL9, ASAP1, VNN1, ACADSB, ITIH1, COTL1, GNAI2, KRT17, MMRN1, GP1BB, CFHR4, MAGT1, ACTR2, DARS1, PROC, PRKAR2B, NHERF2, PDIA4, C4BPA, NDUFB10, F2RL3, TMED9, STT3A, PCMT1, FLNC, PSMC5, ECI1, IDH3A, ZMPSTE24, ARPC4, NDUFV1, UGP2, FGFBP2, GPSM3, C1orf56, MST1, FILIP1L, ERLIN1, CCT3, AK2, GOT1, TAOK3, S100A9, TSN, PALB2, RDX, HNRNPK, LMAN1, PFKL, HSD17B4, GRIA2, SLC9A9, AZGP1, SPCS2, TUFM, COLEC11, CS, INPP5D, F2, CYB5A, ADH4, LGALSL, RASA3, CHMP6, DYRK4, STK4, PPP1CA, VPS13A, ENPP2, CAPZA2, OIT3, ANXA6, RAB21, CRKL, MYH10, SLC2A1, HSPB1, EXOC5, ACO2, SMIM1, OPA1, RAB8B, C1R, BSG, PCOLCE, DOCK10, C2, ATP2A3, FABP5, RP2, SCAMP4, VASN, ECHS1, APOL1, MMGT1, STXBP3, MMP2, HGFAC, PLXNA4, AP2A1, POTEE, SFT2D2, PNP, NECTIN2, BCAP31, MFGE8, PSMD13, PPP1R18, CAPZB, YARS1, ADSL, ADAMTSL4, CPOX, ITGA6, PAFAH1B1, HSP90B1, CKM, EXOC2, VDAC2, ARPC2, SERPINH1, ATP2B4, KRTDAP, VCP, SEPTIN9, INPP5A, CES1, JAGN1, ATP5MK, CD5L, COPG1, ANXA5, GRN, TXNL1, TTYH3, PURA, EFEMP1, NBEAL2, HECW2, UBE2L3, CD55, ATP6V1A, PAICS, UTRN, SERPINB6, CCS, IQGAP1, ATP5F1B, HK1, UQCRH, SAR1A, RPS7, MASP2, IRAG1, PPP3R1, PDE5A, LYZ, PCBP2, ATP1A1, PCK2, HMGCL, ANGPTL3, INHBC, RAB18, RAB7A, ACAP1, TYMP, PCYOX1L, ACSL5, PGLYRP2, SELPLG, APOA1, LCP1, TSPAN9, CD3D, ECE1, ARL6IP5, KIF2A, TUBA8, LRCH1, JCHAIN, ACAD9, NNT, S100A4, PTPN12, CAT, SLC1A5, NID1, CFHR1, NAPRT, NAP1L1, PLG, IVD, CYCS, YWHAH, ALOX12, PPIB, SACM1L, CCDC88B, SHBG, XPNPEP1, DCTN2, MMP9, STT3B, GSTO1, EPB42, APOOL, FCGR3B, STOM, APOC2, ICAM2, PON1, LCK, PDHA1, TRIM58, ALDH9A1, ATP5PD, RAB14, MBL2, PEPD, CAPN1, CNDP2, FH, TGFB1, ATP5MG, EPS15, ECM1, YES1, UBASH3A, EPRS1, STK10, TPP2, RAB1B, ENO2, UBE2O, GRHPR, FMNL1, ITPR3, CMTM5, GNB1, CLEC3B, CES3, ITIH3, SERPINA11, DCTN1, CASP3, CD4, JAM3, CDC42, MYH2, LDHB, RAB2A, KRT6C, VCL, CLDN5, EIF3B, F11, C4A, DECR1, FCER1G, CYBA, COX5B, ZYX, VAV1, ACSL4, PSMB9, APOB, ATP6V0D1, ITPR1, ORM2, ZNF334, TAP2, ATIC, CD58, TRAP1, SDHB, MPST, RAP2B, IGFALS, GARS1, CD5, COPA, INF2, SPTBN1, PCYOX1, GNG10, CD14, SNTB1, C4B, CALCOCO1, AFM, TFRC, CD247, ME2, COMT, TCP1, FLNA, UBA7, ANK1, STRAP, GAPVD1, GNB4, HADHB, UBR4, CD3G, TPM4, CNP, NCKAP1L, ANXA11, RTCB, OLA1, MYL6, C1QA, PRKCD, F7, CA4, PYGB, EMC2, NDUFS3, TUBA1C, MT-ATP6, CD226, TM9SF2, TOR4A, TPP1, PLGRKT, CP, PDIA6, ITIH4, CYC1, DAAM1, C5, KALRN, CCT6A, TMEM63A, LGALS3BP, ITGB3, STAT3, WDR1, TRIM25, COPS6, KRT27, AMBP, LRRC32, MPP1, RAB5B, RAB6B, XPO7, UGGT1, SEPTIN11, DPM1, MYH7, TMEM109, DOK2, MYL11, PZP, C2CD2L, PHB1, UACA, TMED5, P2RX1, LDHA, HPR, LECT2, LTA4H, VAPA, ARPC5, ORM1, MPO, STX11, PLEKHF2, LST1, RHOA, MGAT3, KLC1, ACO1, SOD1, HADH, PRKCB

Column: 41467_2024_53966_MOESM7_ESM.xlsx-20240825_ProteinData_Choline_PS-Unnamed_2
Genes (1139): TXN, ATP5PO, C1R, ROCK2, COPB2, LTBP1, ARPC4, CA2, AP2M1, SPN, PKM, GPX3, CDC42, HMGB3, TIPE2, MASP1, FCN2, PROC, DDX3X, ESRP2, KRAS, ACTR2, KRT76, PDIA3, PLEK, CPN2, REG4, SELENOP, TREML1, GSN, CCT2, TUBB4B, RPL29, PCOLCE2, IGFBP5, SELPLG, CCDC150, DDT, RPL4, PSMA6, VTN, TRIM58, APOC3, LRCH4, CHMP4B, RPL13, MMP9, IGFBP2, CD59, HBD, KRT2, ANKUB1, RPS25, SERPINF2, CCL18, INF2, TJP1, SERPINF1, TPM1, ADD2, CD9, SNX1, ARF6, ANTXR2, DUSP3, PCSK9, ESYT2, SYTL4, ASPN, TFRC, CAPZB, PPP2R1A, SNCA, STXBP3, BLMH, TUBA4A, RPL10A, CCT7, BLVRA, PLEC, PDIA6, VIM, LUM, MNDA, GSR, PODXL, PIGR, ALB, CPNE3, GP1BA, ANTXR1, DOCK6, CFHR2, PPBP, LYPLA1, CNDP2, NHLRC2, IDH1, ATP6AP2, KMT2D, HLA-B, CLINT1, SPTB, MAPK1, AHNAK, APOL1, ATF6B, ISLR2, MYL6, SERPINC1, MDH2, ARHGEF1, PGK2, EEF1D, DAGLA, HPRT1, PPP1R18, SPON1, TFPI, NARS2, ECM2, BSG, DDX46, PDCD6IP, DENND3, PSME1, MAP3K19, HSPA8, APOF, C4BPB, ICAM3, CD48, HEPACAM, RAB6B, FBLN1, SAA1, TEX13B, VASP, ZYX, CAPNS1, VEGFC, CRIP2, LRG1, SACM1L, PGD, CLIC4, KRT78, LDHA, ENPP2, PFKL, IGFBP7, CALD1, HLA-A, FABP5, ATP2B4, RPS4X, CD101, GPD1L, ATP5F1A, YWHAG, STAT3, HPX, SLC3A2, SDCBP, CETP, C6, GPI, IGFBP3, HNRNPC, CCT4, ALDH16A1, KPLCE, MYLK, ECM1, APOA2, HTATIP2, MBP, UNC13D, GSTP1, PECAM1, RPS19, KRT6B, CNP, CP, EWSR1, OAF, HSP90B1, RASA3, ABCB9, HMGB1, MTPN, LSM7, PGM1, CAST, PSMC5, RUNX2, CSRP1, MYO18A, AMBP, PCOLCE, C1QTNF3, PSME4, PTPRCAP, INHBE, STX11, DOK3, CORO1A, STX5, ATP2A1, EEF2, HAGH, ACTR3, CEP20, DSC1, NAMPT, PSMA2, ARHGAP15, YWHAZ, P2RX1, PYGL, MAB21L3, TCN2, HSPB1, KBTBD13, DCTN3, COL6A1, C6orf89, LRRC59, LOXL1, CAPN1, GNG5, C1QA, C1S, ADD3, SRC, SMIM1, RP2, ACTN4, FHOD1, RPIA, CAP1, PLTP, MST1, CMTM6, GNB2, OLFML3, IGFALS, CD5L, IGLL5, ELN, HUWE1, PROS1, PON3, CASP4, GYG1, PTPN6, PRG4, LTA4H, EVI2B, GNAI3, COTL1, RPL35, ZBED11, DSC3, CLIC1, HK1, EFCAB6, LYN, ARPC2, KRT5, CRP, CELSR2, COL18A1, YWHAQ, LTB4R, FBXO7, PRKAB1, RANBP1, ARPC5L, CDA, NT5C2, PDLIM7, CNOT10, PTPRC, RPS9, BASP1, PABPN1, COLEC11, APMAP, KLKB1, LILRB3, KRT9, MGAT1, RPS21, RUVBL1, ELAVL1, MBL2, MLKL, C3orf85, CAPZA1, ADGRG3, CALCOCO1, PLEKHF2, RASAL3, DNAJC8, HCK, ANGPTL4, PRDX5, ITGB2, CTSL, EIF4H, PDE6A, CYFIP1, PAM, ITIH2, HNRNPM, CPB2, THBS4, OTOGL, PRDX2, NUMB, PTGES3, PCBP2, RHOA, EPHA5, IL1RAP, S100A6, ITIH3, TPM3, ABCB6, RAN, CLEC1B, RPL22, AMPD2, ALDOB, A2M, TAF1A, CCL5, IL16, XIRP2, FER, SEMA3B, SLC25A5, PDGFD, H1-5, F2, PMS2, NEK1, SERPINA5, HYOU1, ARL6IP5, HABP2, SPTA1, SERPINA6, G6PD, STOM, WASF2, IGF2, PSMA1, RPN2, LIMS1, RPN1, TLN1, LASP1, FCGR3A, TKT, LECT2, ANXA3, HNRNPA2B1, MIF, CKM, DYNC1LI1, YARS1, TCP1, FGG, CORO7, COX6C, CFHR4, SHBG, F9, ITIH4, CA1, NPNT, DEFA5, C8G, MTHFD1, KLHL12, PABPC1, SQSTM1, ASXL3, TGM2, GCA, PCMT1, SVIP, MAT2B, SPTAN1, YBX1, LCAT, SNED1, ALPL, SPON2, HMGB2, ADH1A, ARHGAP30, PRKACA, CCL2, ADH4, PLEKHM1, PEAR1, CCL14, SERPINA1, PROZ, EEF1G, CCN5, PF4V1, IQGAP1, MPST, PARVB, SRP14, ARHGEF18, CAPG, FGR, ANG, STX7, HBB, MFGE8, HINT1, ST3GAL6, RBP4, RHAG, UBA1, ZC3H14, GPLD1, PCYOX1, RIPOR2, MMP2, ATP2A2, GPX4, ARHGAP1, PLS1, DMKN, CLEC3B, OIT3, PKN1, DDOST, HOOK1, RASGRP2, H4C1, RAB8B, PPIB, FN1, MINPP1, TGFB1, EPB42, PTGS1, FGB, TLR2, DCTN1, CFD, CHMP2B, SAR1A, CIRBP, A1BG, RBMX, KPRP, HNRNPA3, APRT, LTF, MB, LYZ, OGN, DMXL1, CD36, CTTN, ARHGAP4, C4B, DIAPH1, EFEMP1, AGT, SVEP1, TSKU, TAOK3, SRI, PRUNE1, HBA1, LSP1, MAPRE1, EPX, DAAM1, HEATR5A, NAPA, ARG1, CEACAM8, HNRNPAB, CFP, LCP1, TMEM154, JAM3, ENO3, CD47, L2HGDH, RAB7A, STIP1, SERPINA10, DYSF, NWD2, DOCK11, RPS20, LPA, EMILIN1, ARPC3, SELL, SERBP1, TUBB1, HLA-C, PAMR1, NCF4, MYL1, CELF2, KIF5B, CACNA1I, CDS2, ANGPTL3, RAC1, CDH5, CFL1, CANX, CCDC88C, UQCRB, TMEM40, MAPRE2, STK4, TGFBI, SIRPB1, CD14, RPS7, GAPDH, SNX5, CNN2, RAB8A, NAP1L1, MCTS1, ANK2, BTF3L4, ILK, VCL, CHMP3, ITIH1, APOA1, YWHAB, CHMP2A, CNBP, PLA2G12B, HSD17B4, CHMP1B, PPP1CA, PSTPIP2, SEPTIN5, FAM111B, SERPINB1, APCS, SLC4A1, BPTF, CAMP, WAS, MUC5AC, TAX1BP1, PHB1, PDGFB, F12, EIF4B, CST3, COL6A2, CMTM5, CCL24, S100A8, FCER1G, CLU, ENO1, JCHAIN, GMFG, PAICS, CALR, C1QBP, MAP2K1, CA3, FERMT3, CCT6A, DBN1, ABI1, FGL1, SLC2A1, PTPN12, INHBC, CORO1C, MSN, PDGFC, CCT3, PHACTR1, PGLYRP2, TBXAS1, ADAM10, SERPINA4, KNG1, RPL27, DMTN, ITGAL, GPX1, GNAZ, ADH5, DUSP23, LAMTOR1, F13B, ADAMTSL4, ADH1B, ALYREF, ATL3, TMEM132D, RPL19, PCBP1, CYBRD1, FCRLB, CAT, TMED9, COX4I1, REEP5, SHROOM3, RHOG, PKP4, SNAP23, SLIT1, SPTLC1, PRAM1, NME1, NEB, BPI, STK26, C1QC, STIM1, PSMA5, MPIG6B, ARPC1B, HNRNPD, JUP, GPRIN2, ADA2, GNAI2, PTPRJ, TTN, DSG1, HNRNPK, HECW1, TF, HSP90AB1, FUBP1, PLA1A, MARCO, FLNA, SDCCAG8, MYL11, SBDS, SLK, CTHRC1, OLA1, SYNCRIP, APOC4, ITGAM, PGK1, PSMA7, RAP2B, ECE1, CHMP6, EIF4G2, PSMD11, HSP90AA1, MARCKSL1, CTSG, AMPD3, FRZB, AFM, COPS3, TMOD1, ANXA1, APOM, VTA1, SCTR, CLTA, GLIPR2, INHBB, PYGB, ACTN1, PXDN, F13A1, ST6GAL1, RNASEK, COLEC10, NFATC4, POSTN, EHD3, HTN3, ESD, PFKP, F10, LCP2, ESYT1, ITGA2, VCP, RPL23A, RAB10, VAPA, VWF, HNRNPH3, CHRDL1, GSTO1, KRT10, MLEC, BLVRB, SCCPDH, MASP2, ARHGAP45, RPL12, PRKCB, C3, MPP1, GDF15, GNA13, C2, PDE5A, SNRPA, S100P, TNNI1, SNX6, TPM4, AHCY, SERPING1, RNH1, RELN, LOC102724971, PGRMC2, PDIA5, BIN2, PIP4K2A, SCGB3A1, C5AR1, KHSRP, COL6A3, EMB, UGP2, PLA2G2A, MAPK15, STK10, OSTF1, CCT8, ITGA6, CAPZA2, F8, RPS23, HPSE, PF4, SIRPA, TBC1D10C, ATP5PD, APOBR, RDX, ACLY, FUS, C8A, TPP2, P4HB, HMGCS1, BCAP31, ITGAX, SNX2, PLIN3, LSM14A, ARRB1, ORM2, C4A, C4BPA, FLOT1, ORM1, ACAP1, PRDX6, CKAP5, LAMA4, ARHGDIA, RNASE1, PSMA4, GP9, MMRN1, LAMA1, PPIA, ADGRE5, GNAQ, SKAP2, CLC, THBS1, APOC2, RCOR3, DSTN, STXBP2, EEF1E1, TUBA8, C7, RPL11, IST1, F5, ALDOA, ANK1, C1RL, ADD1, SUMF2, CD44, SERPINA7, WIPF1, SAA4, PGRMC1, GGA1, CRISPLD2, CAVIN2, RPS18, HSPE1, CTSF, WDR1, ARRB2, PDLIM5, RPL6, ARL3, ROCK1, CASP3, TUBB, NID2, SRSF3, RPLP2, BID, ATP6V1G1, KPNB1, ARHGDIB, RAB27B, FETUB, RAC2, TMEM212, ATP6V1A, TRIO, ACO1, LAP3, B2M, DNAJC3, ENDOD1, RAB14, RAB27A, HSPA5, CD37, GALNT12, FYB1, OBI1, ANXA11, PDLIM1, HRG, FLOT2, PFN1, SLC25A24, NEXN, CTSD, PTP4A2, ATP5ME, ANGPTL6, H3-7, ANXA6, SRP72, TMX1, KRT14, CHMP5, BZW1, YWHAE, ANGPTL8, FGA, CFB, SAA2, TTR, CDH1, PLAT, TNNT3, C1QB, SMAP2, ARHGAP25, HTRA1, LOX, C8B, RPL27A, ATP6V1B2, AZGP1, RPS13, GP1BB, FCN3, CASS4, IDH2, TPI1, S100A4, BPIFB1, CCDC73, RSU1, CILP, GPD2, HPR, MOB3A, SERPINA3, TGFB1I1, GLRX, GNG10, TMSB4X, BANF1, LRRFIP2, ABCD3, GNG2, SELP, DYNLT5, MYH9, KRT16, TIMP3, PDCD10, APOA4, APEH, FBLN7, DNM1L, CISD2, TSPAN9, ARSB, TUBA1B, SH3BGRL3, CCN2, CFHR5, MYL9, BRWD3, DIPK2A, ALOX12, BTF3, SLC25A6, FHL1, EPB41, LMAN2, SLPI, CFI, SH3GLB1, KEL, RPL38, RNASE4, APOC1, MAOB, ATP5F1B, CMYA5, PRKAR1A, MYCBP, PRSS3, KRT1, F11, DIAPH2, CA4, DDX17, GRB2, F11R, KRTDAP, TFG, FLG2, RALB, R3HDM2, CPN1, YWHAH, DOCK8, ABCA1, SYNE2, SEPTIN2, ITGB3, GC, HGFAC, LBP, RPS5, S100A12, LGALSL, TALDO1, CXorf49, TMED10, CTSS, PIN1, LAG3, APOB, MPO, MYH7, ITGA2B, CD58, KIF20B, MARCKS, ARPC5, FMNL1, NRGN, RARRES2, SLC16A3, SPARC, VPS13A, ETF1, TNC, RUNDC3A, PRDX1, ATP1A1, HP, TSTD1, FCN1, SKP1, APEX1, HAMP, ATP2A3, CFH, EZR, MAN1A1, CRTAC1, SNX3, VPS4B, CLTC, COPA, NACA, CYBB, CCL16, DBNL, HSPD1, RPS8, MYH10, NUCLEOLIN, WARS1, MSLN, MTMR3, RAP1B, DSP, C18orf63, TMOD3, CDC5L, FCGBP, AP2S1, SLMAP, SRSF1, APOE, APOD, GP5, CENPE, PLA2G7, RPS14, QSOX1, CCT5, IGF1, NID1, MYOC, NRG2, PLG, FLII, TAGLN2, APOH, VCAN, BNC2, GRHPR, SEPTIN6, IQGAP2, CCDC126, ICAM2, PHB2, PDAP1, AQP1, IGFBP6, EHD1, NCF2, C9, TRIM56, LDHB, TNXB, PTRHD1, DCD, SERPIND1, RAB44, MGP, ITGB1, GIMAP4, VAT1, MS4A1, PSMA3, AK1, CCDC91, RGS14, CYB5R3, DDX5, SLC14A1, PRKCD, CS, AHSG, KALRN, CFHR1, ELOC, ANPEP, IGFBP4, RAB32, LTBP2, C5, ICAM1, CXCL12, PZP, COL14A1, FABP1, ERFE, LGALS1, RAB11FIP1, CNDP1, CDSN, KIF2A, CRIP1, LGALS3BP, APOA5, PNP, GYPC, PON1, RCSD1, OXSR1, CCSER1, NHERF1, CARD9, CHAD, S100A9, RAB21, LPL, APBB1IP, EEF1B2, SETX, MTHFR, RAB2A, PTBP1, PAPSS2, GNB1, SPP2, MYO1G, NHERF2, RDH11, PARK7, C1orf56
